Gene lists read by software from the paper's tables and supplementary files (Rummagene). Names were converted to human gene symbols, whatever the organism studied; row order is not kept.

Genes (209): TARDBP, SEC23IP, IARS1, FARSA, PGRMC1, RO60, GART, SCAMP3, STIP1, SLC25A13, DNAJA2, RAB33B, GEMIN4, SSR4, AGK, RPN2, SFXN1, SEC22B, RHBDD2, SLC25A12, HK2, STOML2, HPF1, RFC2, DVL2, TTC4, PSMC6, BSG, GANAB, NDUFS3, TECR, DLAT, COMT, SPTLC1, BCKDHA, HPRT1, ALDH18A1, CYFIP1, THEM6, CACYBP, PSMD1, PDCD6IP, CKAP4, STT3A, TUBB4A, COPB2, DAZAP1, NSUN2, HIRIP3, IMMT, NCLN, AASDHPPT, ALDH7A1, USP24, HSD17B12, MT-CO2, UMPS, TBC1D15, HAT1, RBM22, SLC27A4, USP9X, WBP2, SPART, NTPCR, PKM, CNP, CPVL, SPTLC2, ERLIN1, UPF1, PSMC3, CATSPERE, LENG8, PFKL, CAND1, ARL1, DDOST, WWOX, MMS19, GCN1, ATP2A1, MAGED1, PDIA3, STIL, TMF1, EMD, FAF2, LBR, DVL1, SRPRB, PPM1F, TXNDC11, AIFM1, NPEPPS, PDHB, SLC25A1, ARF4, ATP1A1, SLC16A1, IPO7, IRAK1, PTPN1, FDFT1, ERLIN2, HADHB, MSH2, RNH1, TUBB4B, TMEM33, PSMC1, SURF4, ATXN10, COPB1, HSD17B10, HSPH1, SSR3, IPO5, RHOT2, IQGAP2, RAPGEF2, VOPP1, SLC3A2, PPP5C, SAMHD1, RARS1, RAB13, GALK1, DHRS13, GFPT1, DNAJA3, DPM1, CTPS1, CAMK2D, GGCX, ACP1, RFC4, PDHA1, TRIP13, HACD3, BAG2, CDIPT, ESYT1, DNM1L, FARSB, TARS1, ALDH1B1, TRAP1, ACSL1, ACADSB, AFG3L2, ARIH2, VARS2, PSMD9, PDK3, TRIP6, MSH6, TIMM23B, SEC61A1, TFRC, STUB1, DLD, CDK1, PSMC5, ABCE1, SDHB, NSF, DIS3, ATP5F1C, XPOT, ZNG1A, YTHDF2, HSDL1, TIMM13, AMOT, SRPRA, GNPAT, ACSL3, PCNA, IMPDH2, ARF1, RPN1, MTCH2, PEF1, ATAD3A, SLC25A11, ALDH3A2, ESYT2, HADHA, TNPO1, ASNS, LRRCC1, XPO1, TSG101, LAMTOR1, SLC1A5, AHSA1, ATP2A2, PSMC2, MLEC, DNAJC7, TUBA4B, FKBP8, SSR1, ZC3HAV1, SFXN4, VDAC2, MTHFD1L, MCCC2
Column: Data_Sheet_2.xlsx-Sheet1-Gene_symbol
Caption: ultimately providing a CRAPome frequency score as described in detail by Mellacheruvu et al. (4**2**)  List of 216 WWOX protein interactors shortlisted based on MUSE and CRAPome analyses  Click here for additional data file

Genes (14): DVL2, RAPGEF2, HSD17B10, AMOT, ATP2A1, CYFIP1, DVL1, DAZAP1, TARDBP, HADHA, ATAD3A, FARSA, SEC23IP, WBP2
Column: fonc-08-00591.nxml--Symbol
Caption: dataset with the previous GST-WW1 pull-down report (34). In the Abu-Odeh et al. study **2**  Common WWOX interactors identified in TAP-MS (this study) and Abu-Odeh et al. (34) datasetsDVL2WBP2SEC23IPDVL1AMOTDAZAP1SPART/ SPG20HNRL1/ HNRNPUL1FARSAATP2A1HSD17B10RAPGEF2TARDBPATAD3AHADHACYFIP1

Genes (782): EEF1G, TRIP6, PTK7, SRRT, POLE4, RBM22, CAPZA2, IRAK1, VAT1, CCT5, DRG1, PSMD2, COPA, EIF5A, HSPA8, AKAP8L, STUB1, POLD2, TUBA4B, TUBB6, PDP1, ZYX, ACSL1, HSPA2, ATP12A, LAP3, PCMT1, PSMC3, ATP6V1B2, LENG8, TTC4, ABCB10, MAGED1, RPN2, USP10, HNRNPR, LDHA, CDC37, AFG3L2, PRKDC, LRRC47, ENO1, CLN6, CYRIB, MCM6, TUBB1, HSPD1, RBBP4, SFXN4, DHCR7, TIMMDC1, GLMN, LDHB, AUP1, SBDS, XRN2, LBR, BAG2, RAB5C, SAAL1, TIMM8A, SPNS1, LPGAT1, CPNE8, PRDX2, OTUD7B, PPP2R1A, DNAJC7, HNRNPH2, ZC3HAV1, PSMA8, PLOD1, NUP155, FUBP1, RPS2, TXNIP, TNPO3, RO60, RAB34, GEMIN6, VIM, IARS1, ERLIN2, GNPAT, ECHS1, CNN2, RPL7, ATP5F1A, UPF1, NTPCR, GTF3C5, NUP37, PLS3, TMCO1, APOOL, WBP2, ABI1, ANXA2, LRRCC1, KPNB1, PLAA, PDK3, PTPN14, RPL27A, DHPS, DGKE, ARL1, DCTN2, HSP90AB1, ARF4, CHST12, RAB18, HSPA1A, SLC25A13, HPF1, USP5, P4HB, PRKD2, DHRS7B, PRDX6, MTHFD1, PTGES3, KIF5A, MCM3, ZNG1A, GLB1, SFXN2, PRKAG1, BSN, RAPGEF6, TAP2, AAAS, HK2, RFC4, PLIN3, RANBP6, DUSP9, MT-CO2, HSD17B10, CBR1, TIMM13, PYCR3, TFRC, TAB1, NCLN, CDK1, DNM2, SNAP23, HRAS, SCAMP3, PCK2, PSMD12, CDIPT, PDHA1, RACK1, DSTN, FKBP5, PYCR1, SCYL2, GAA, ITPA, NSDHL, RAB5A, TARS2, SUCLA2, CLNS1A, GCN1, SFXN1, RFX5, RPL8, LARP4, RPA1, STIP1, HNRNPU, HSD17B12, PDIA3, DDOST, ATP5F1B, PDCD6IP, GLUD1, RHOT1, IARS2, TECR, HSPA6, CPNE2, DNM1, IDH2, MCM4, HADHB, HAT1, DNAJB1, CHCHD3, UGGT1, SMC3, L2HGDH, TRAP1, SERBP1, CPSF3, LONP1, UGDH, CPNE1, RPL3, YOD1, PSMA4, CDC42, TOMM40, GFM2, RAB33B, SRPRB, CAD, TUFM, WASF2, C1QTNF1, USP7, RPS3A, ALDH1L2, PDHA2, ARF5, CCT7, RHBDD2, IPO4, RPS26, IMMT, MYO1C, ETFA, RHOT2, ARIH2, BLVRA, CPVL, CAND1, NPEPPS, IQGAP2, DHX36, RBM14, HBS1L, ASNS, IDH3A, SSR1, PDHB, XPO1, CCT3, OXSR1, ACTB, RPL24, ACP1, TSG101, TUBB4A, SSR3, EIF4A3, RAB13, NDUFS8, PSME3, ATP6V1H, HSDL2, ALDH1B1, LRRC59, CDK2, ACADM, INA, RAB39B, SLC25A3, SUCLG2, EPRS1, SLC25A10, DLD, TAGLN2, RPL23A, HMGCL, COPB2, CTPS1, OSGEP, RPS18, GANAB, SLC25A5, BSG, MCM5, RPSA, EIF5, UBE2M, ALDH2, PSMD11, DAZAP1, AAR2, HSP90B1, SLC25A4, SLC1A5, HIRIP3, GPSM1, EMD, LRP6, PPM1G, PSMC5, RAN, SKP1, UNC80, SNAP47, GPKOW, C1QBP, NUDT21, GLRX5, ITCH, ACADSB, DHX15, STT3A, COL12A1, FDFT1, SARS2, THEM6, DNAJC8, PIGG, RPTOR, RPS17, MSTO1, IPO7, MRI1, HSD17B11, RPL12, AARS2, HSP90AA1, MPST, MPV17, CSRP2, RRM2, TM7SF2, FAM168A, EFTUD2, ATP2A1, HLA-A, SLC25A12, SYNGR1, TIMM50, LAMTOR1, EEF2, NUBPL, RPS6KA1, AIP, CANX, PSMD9, TMEM33, OTUB1, SDHB, EHD4, RNH1, PTBP1, SLMAP, AMOT, EEF1A1, BICD1, SSBP1, YWHAZ, DDX39A, ALDH6A1, FKBP8, ACAD9, FKBP15, GFPT1, ATP5PO, UMPS, FARSB, PPFIA4, HUS1, NHLRC2, DVL1, EIF6, CLPX, ACAA2, GFM1, SEC22B, AGK, ESYT2, HNRNPK, FAF2, PRPSAP1, HSPA4, MCM2, GJA1, AHSA1, PRDX3, RAB14, RPS3, CLPTM1L, KDM3A, GGCX, DDX19A, CCT6B, YIPF5, SERPINH1, PDK1, TOM1, RCN2, LUC7L2, ACTR1A, CSTB, WARS1, PSMD1, PSMC1, SNRNP200, ERGIC1, COMT, ATP2B2, ARMC10, GNAI1, TPP1, DNAJA1, DGCR2, ZNF462, HSPA9, PSMC6, NARS1, ATP2A2, RDH13, RIC8A, CTNND1, ACOT1, VPS35, PKM, CCT2, MTAP, KPNA2, ELMO2, GMPPA, HNRNPF, DARS1, LEMD3, PRMT1, PRDX1, PON2, KHSRP, VOPP1, DIS3, PSMC2, LSM12, TBC1D15, BCCIP, PANK4, MAP2K3, HSPA1L, DHRS13, MTDH, PPP2CA, RPS24, SPTLC2, EHD1, LARS1, DBT, DDX3X, SRM, GBF1, RPLP1, GMFB, PPA1, PRMT5, ABCE1, UBA52, HPRT1, SEC61A1, AIFM1, QNG1, CNP, RPL17, PSMD3, GSK3A, NUCLEOLIN, HSPA5, SKIC3, STK26, ALKBH5, PMPCB, PHGDH, SLC25A6, TRIM28, SLC39A7, AASDHPPT, AGPS, QDPR, WWOX, RPS5, TMX1, BICDL1, GART, TMF1, UBAP2, VDAC3, NXN, CCT4, PPP6R3, DVL2, MATR3, TUBA4A, NPM1, SAMHD1, TSC1, RIMOC1, ACSL3, ACAT1, PGP, PCBP2, HADHA, COPB1, GAPDH, USP54, TAP1, TUBA1C, RUVBL2, RPL14, TARDBP, MMS19, ATP1A1, SURF4, CBS, MTHFD1L, FARSA, PCK1, STK3, ARMC8, POLDIP2, UBE2L3, TUBG1, TXNDC11, CNNM4, PGRMC2, YWHAB, HDHD5, TUBB2A, CKAP4, SLC16A1, POLD1, SF3B3, VARS1, FIGN, DDX17, DPM1, SPR, SLC3A2, AARS1, UQCRC2, RPS14, CAMK2D, EEF1B2, INPP4A, PGRMC1, ALPI, DECR1, GRIN2C, ARCN1, RAB29, PALS1, HACL2, ACSL4, NUP93, NAMPT, GSTZ1, BCKDHA, RPS8, PCNA, STX17, SRSF3, RPL13, TAF9, MAPK1, PPM1F, TUBA1A, DCTN1, HSDL1, SLC7A1, NCDN, GMPS, PPP5C, ACLY, MTX1, CYFIP1, CLIC1, CCT8, PRPS1, TUBA1B, PPP1CA, PLSCR1, NDUFA9, LIMS1, TARS1, PSMB6, ADGRV1, DNM1L, CCT6A, FIGNL1, YWHAE, UBAP2L, LRPPRC, RPS16, IPO9, FAHD1, NAPA, QSOX2, PSMF1, BRAT1, RUVBL1, RPS12, TUBB4B, USP9X, SNX5, ATP2B1, FECH, TCP1, CFL1, ACAD11, MTCH2, NDUFS3, GLDC, MLEC, EXOC8, PPIAL4A, TIMM23B, QTRT2, NONO, COPZ1, ALDH18A1, OR51I1, NUDC, SEC23A, LGMN, XPNPEP1, MCM7, MCCC2, GNE, VARS2, CDK5, SLC25A1, ARF1, ADSL, HDDC2, BABAM2, MSH6, DNAJA2, ERGIC2, CPNE5, PPA2, PIP4P1, USP11, ERLIN1, VDAC2, GGT7, SYNCRIP, SLC33A1, HNRNPH1, HACD3, CATSPERE, MSH2, PSMA5, ENOSF1, RPL27, TUBB3, PI4K2A, GEMIN4, YME1L1, TNPO1, PCBP1, ATXN10, DLAT, CPSF6, PIP4P2, UNC45A, NDUFA10, HNRNPM, ATP5MF, ILKAP, SEC23IP, XPOT, HM13, RDH11, MIMS1, DNAJB2, DERL1, NOL11, PRMT3, POLR2E, HSD17B4, TBC1D8B, EIF4A2, ENTPD6, STIL, SLC27A4, LUC7L3, TXN, HSPH1, CAPZA1, CACYBP, RAB10, ESYT1, PNPLA2, PAICS, DNAJA3, PPIA, NDUFS2, PSMD6, SIGLEC16, SDHA, GCDH, GLRX3, PRRG4, IRS4, IDH3B, YWHAQ, NSUN2, SRPRA, PLEKHG4, LARS2, DBN1, PFKL, RAB36, CTBP1, RAPGEF2, ADAM9, TMPO, ALDH3A2, RFC2, CPSF7, RAB5B, ACTA2, PRPF39, GRWD1, USP24, STOML2, RAB32, ATP1B1, IMPA1, NSF, FASN, UBA1, IMPDH2, YTHDF2, SPTLC1, RANBP1, MAGEB2, SSR4, RAB1A, RPS27L, GLA, PTPN1, GNB1, NDUFS7, GAPVD1, GALK1, PUM1, HNRNPL, ATAD3A, GCAT, ALG1, PDIA6, COPG1, COXFA4, SLC25A11, SRP68, DCUN1D5, CDK12, PSMD14, IPO5, ECHDC1, VBP1, TUBB, SPART, TMUB1, CEP164, PPP4C, ALDH7A1, RPL11, PEF1, SGPL1, DNAJB4, EIF4A1, ACOT7, RARS1, HK1, IFT27, TRIP13, YWHAG, RPN1, ATP5F1C, CTSA, RPS27, NCSTN, OAT, PDLIM7
Column: Data_Sheet_1.xlsx-Replicate-1-Gene_Symbol
Caption: interactome, we performed TAP-MS analyses as illustrated in the stepwise summary shown in Figure **1**  List of WWOX interacting peptides identified by TAP-MS in replicate-1 and replicate-2  Click here for additional data file

Genes (583): ACLY, RPL10A, CTPS1, ANO1, TAF5L, AIFM1, RAB5B, DHCR7, VARS2, ZNF516, CYP51A1, ANKRD35, CPVL, FOXJ3, HIRIP3, PDIA6, RFC4, RPLP2, DDX39A, UBR5, DDX5, RPL22, RPS18, GCN1, PFKP, PEX1, YWHAQ, DIRAS2, KPNA2, RPL7, MSH2, SLC25A11, DHX8, BZW2, CAMK2G, ATP5F1A, ATP5F1C, ATP5MF, NUP107, ESYT2, RPN2, NUCLEOLIN, DSG2, PABPC1, ALDH7A1, RPL23A, HSPA6, RPS3A, ATP2C1, EIF4A1, EMD, COPB2, CSDE1, FKBP4, THEM6, DNAJC7, PCMT1, RPS19, STOML2, IKBKB, VPS28, CYFIP1, STIL, CAD, STUB1, PTPN23, ILF2, HLA-B, RAB3GAP2, AKAP4, DCAF7, RETSAT, SEC22B, XPOT, GLMN, SRRT, IMMT, POLE4, RPLP1, MCM3, NCLN, PSMB6, DVL2, ILF3, PROSER1, ALDH18A1, RPS2, SSR4, HK2, COXFA4, DPM1, PDHA1, TUFM, LAMTOR1, DNAJB2, NPEPPS, DIS3, DDB1, RPS23, RPL13, PRDX1, RBM26, MT-CO2, EIF3F, ERLIN2, TIMM50, STK11IP, CCT5, TARDBP, COL14A1, GANAB, MYO1B, EEF1A1, RPL8, TOMM40, PEF1, TIMM23B, SDHB, TUBB2A, TNPO1, PRDX3, AASDHPPT, YWHAE, COPB1, NSUN2, RTP4, HNRNPR, PSMD11, NOP2, TUBB4B, GEMIN4, PSMC3, MTHFD1L, CKAP4, ARIH2, ATP5F1B, TSG101, GNPAT, RPL14, FAM168A, SCAMP2, SGMS2, SYNGR1, RPL35, HADHB, ATP1B3, DNAJB11, CDIPT, PPM1F, TMPO, GART, ZC3HAV1, SAMHD1, VOPP1, FDFT1, RPL19, PARP1, CSE1L, ARL1, ASPH, GET4, CPSF3, DDX21, DDX20, GLB1, RHBDD2, DNM1L, STIP1, ACTA2, HSPH1, HNRNPA1L2, CAMK1, NPM1, RPL4, DDOST, CACYBP, RPS25, WDR26, PCBP1, RANBP2, FHDC1, ZNF326, KPNB1, GFPT1, EEF1B2, DNAJB1, RPL17, TXNDC11, POLR1C, SEC23IP, SGTA, PCBP2, FASN, SPART, MLF2, TARS1, STT3A, PSMC1, LARP4B, UBA52, DLD, WWOX, RSF1, HSPA1A, H1-2, TRIM33, RPLP0, ARF1, UBE4A, WDR36, USP9X, LARP1, ATP2A1, PRRG4, PWP2, PDCD6IP, TRIP13, DNAJA1, DPYSL2, HAT1, SURF4, PCYOX1, FKBP8, DCTPP1, RPL34, AGK, PRKDC, EEF2, MSH6, YWHAB, RFC2, RBM39, RPS8, FBXO41, CBS, PSMC2, TTC27, ACTR1B, GALK1, PRDX2, HSPA5, HSP90AA1, DNAAF5, EXOSC9, RPL7A, HNRNPH1, RPS26, ACTB, CCT6A, SNRNP200, RAB5A, PPP6C, TBC1D15, SLC25A22, TSPO, RHOT2, AKAP8, ATXN10, ORC4, SLC1A5, ZNG1A, PHB1, RTCB, FARSB, CATSPERE, TUBB, PGRMC1, MLEC, ATP1A1, PC, SLC3A2, PHB2, LRRCC1, DICER1, BUB3, SQLE, HAUS8, ACADSB, PCCB, MTR, RPS9, ABCE1, LBR, GNL3, FAF2, HNRNPD, PIK3R3, APOOL, CAMK2D, KHSRP, HSPA2, CNP, RPS3, TMF1, PCNA, SCAMP3, ANKRD52, CTBP1, HPF1, PTDSS1, SELENOO, SERBP1, ALG1, TUBA4A, CCT3, PDCD4, RPAP2, EXD2, BAG5, C1QBP, BCKDHA, ARAF, SLC25A6, VCP, RPAP1, RAP2C, RPL29, XPO7, KDM5C, PKM, ENTREP3, TBC1D9B, LDHA, AUP1, YBX3, SRPRA, ATP2A2, HSD17B10, XPO5, NCAPH, COMT, EEF1G, AHSA1, RPS24, RAN, HNRNPU, RBM14, RO60, MATR3, RAB13, MCCC2, DSTN, SLC25A5, NEK9, PPP5C, PSMC5, SF3B3, BAG4, IRS4, PPP6R1, DVL1, GAPVD1, WBP2, SPTLC2, UPF1, USP24, SLC27A4, DHX15, BAG2, TOM1, TIMM8A, YTHDF2, EPRS1, RPS17, TERF2IP, TOLLIP, CCT8, RPS6KA2, RAB33B, SRPRB, RBM22, CPSF6, WRNIP1, RPS27L, SF3B1, HADHA, CFL1, PDS5A, HNRNPAB, RPSA, TUBA4B, LSM12, RPS16, GAPDH, HACD3, GGCX, TCP1, MCM7, ABI1, DDX50, NDUFS3, PSMC6, NUP155, ACP1, SLC25A3, CANX, RPL12, PTPN1, CLTC, RPL3, CCT2, LENG8, FIS1, TUBB4A, HSDL1, MTCH2, ARRDC3, RUVBL2, DDX17, CDC5L, RPS13, SF1, OPA1, PCCA, PDHB, HPRT1, DROSHA, PDK3, PFKL, SEC61A1, IMPDH2, NAP1L1, MOGS, CENPV, PRPF8, PELO, FHL1, PPP6R3, SLC25A12, ARF4, RPL27, USP15, ASNS, PHGDH, ESYT1, PSMD9, SYNCRIP, NTPCR, RACK1, MRE11, CCT4, RPS6, ALDH3A2, TECR, PDLIM5, AMOT, ACACA, IPO7, ELP1, UBAP2L, TBR1, RNH1, TUBB1, PSMD2, SPTLC1, PGAM5, RPL27A, POLR2C, TFRC, SFXN1, PRPF19, BSG, TUBA1B, HNRNPC, PSMD1, HSP90AB1, POLR2A, DLST, XPO1, SMPD4, KDM5B, HNRNPM, DNAJA2, RCN2, CDK1, HUWE1, DBT, RARS1, YBX1, MAGED1, RAB39B, NSF, TUBB3, DNAJA3, LRPPRC, HSD17B12, AFG3L2, ESRP2, ABCF2, FARSA, SSR1, TRIP6, CDS1, RPL11, TIMM13, IGF2BP1, NUP210, RPS14, PRAF2, SLC16A1, MCCC1, PRPS1, HNRNPK, RPL23, RAPGEF2, RANBP9, MMS19, IARS1, CCT7, MTHFD1, RAB35, TESK2, PPP2R1A, TUBB6, SLC25A1, ATAD3A, ACSL3, CDC42BPB, NCBP1, SLC25A4, ERLIN1, UMPS, HSP90B1, RPS4X, BAG6, PDIA3, ALDH1B1, HSPA8, RPL24, POLR2B, B3GALT2, NID2, DHRS13, TUBA1A, KIF26A, SFXN4, HSPA1L, PI4KA, BCLAF1, TRIM28, TBC1D4, H1-1, DDX3X, RPN1, TTF2, CPSF1, RPL28, VDAC2, IQGAP2, ACSL1, PYCR1, RPL10, SCD, RPL31, DLAT, SORT1, SBF2, RBBP4, ELAVL1, RUVBL1, RPS7, IPO5, TRAP1, SSR3, RPL18, HSPA9, CAND1, VIM, RTN3, ZC3H11A, EIF2S3B, TTC4, SLC25A13, SNRPD3, HSPD1, DHX9, TMEM33, IRAK1, DAZAP1, ARCN1, HNRNPF, ST13, RPL6
Column: Data_Sheet_1.xlsx-Replicate-2-Gene_Symbol

Paper: PMC6300487
